Gene lists read by software from the paper's tables and supplementary files (Rummagene). Names were converted to human gene symbols, whatever the organism studied; row order is not kept.

Genes (38): ATM BLM BRCA1 BRCA2 CHEK2 COL1A1 CYLD DICER1 ERCC2 FANCC FANCG FANCM GNAS GREM1 HOXB13 KIF1B MET MSH6 NF1 PMS1 POLE PTEN RAD51B RAD51D RBBP8 RECQL RET RINT1 SEC23B SLX4 SMAD9 SMARCA4 SPINK1 SUFU TERT TP53 TSC2 WRN
Column: 13058_2023_1655_MOESM10_ESM.xlsx-Germline_variants-Unnamed_1
Caption: TP53 and CHEK2 are likely to contribute to familial aggregation (Fig. 2, Additional file **10**)  Additional file 10. Table S6: Description: Identified germline variants

Genes (16): BRCA1 CDH1 CNOT3 CREBBP DNMT3A GATA3 KRAS MAP3K1 NOTCH1 PIK3CA PTEN RB1 RUNX1 STK11 TBX3 TP53
Column: 13058_2023_1655_MOESM9_ESM.xlsx-Substitutions_and_indels-Unnamed_1
Caption: Three non-BRCA1/BRCA2 tumours also had a HRDetect score of > 0.**9**  Additional file 9. Table S5: Description: Identified somatic drivers

Genes (161): ABRAXAS1 AFDN AKT1 AKT2 APC ARID1A ARID1B ASXL1 ATM ATR ATRX AXIN1 AXIN2 BAP1 BARD1 BCOR BLM BMPR1A BRAF BRCA1 BRCA2 BRIP1 BUB1B CASP8 CBFB CBL CBLB CCND1 CCND3 CCNE1 CDC73 CDH1 CDK4 CDK6 CDKN1B CDKN2A CDKN2B CDKN2C CHEK1 CHEK2 CIC CNOT3 CREBBP CTCF CYLD DDB2 DICER1 DNMT3A ECT2L EGFR ERBB2 ERBB3 ERCC2 ERCC3 ERCC4 ERCC5 ESR1 EXT1 EXT2 EZH2 FANCA FANCB FANCC FANCD2 FANCE FANCF FANCG FANCI FANCL FANCM FBXW7 FGFR2 FH FLCN FOXA1 FOXP1 GATA3 GNAS GPC3 HRAS IGF1R KDM6A KMT2C KRAS MAP2K4 MAP3K1 MDM2 MED23 MEN1 MITF MLH1 MRE11 MSH2 MSH6 MUTYH MYC NBN NCOR1 NF1 NF2 NOTCH1 NOTCH2 NRAS NSD1 NTHL1 PALB2 PBRM1 PDGFRA PHF6 PHOX2B PIK3CA PIK3R1 PMS1 PMS2 PRDM1 PREX2 PRKAR1A PTCH1 PTEN RAD50 RAD51 RAD51C RAD51D RB1 RBBP8 RECQL RECQL4 RHOA RUNX1 SBDS SDHA SDHAF2 SDHB SDHC SDHD SETD2 SF3B1 SMAD4 SMARCA4 SMARCB1 SPEN STAG2 STK11 SUFU TBX3 TERT TET2 TP53 TSC1 TSC2 UIMC1 USP9X VHL WRN XBP1 XPA XPC XRCC2 XRCC3 ZFP36L1 ZNF217
Column: 13058_2023_1655_MOESM9_ESM.xlsx-Copynumber-Unnamed_1
Caption: Three non-BRCA1/BRCA2 tumours also had a HRDetect score of > 0.**9**  Additional file 9. Table S5: Description: Identified somatic drivers

Paper: PMC10265777
